Paper: PMC7409189
Gene lists read by software from the paper's tables and supplementary files (Rummagene). Names were converted to human gene symbols, whatever the organism studied; row order is not kept.

Column: cancers-12-01927.nxml--CD_Number
Caption: cell membrane that can be induced in response to stress or pathogen infection [8,9,10,11] (**Table 1**)  Main inhibitory and activating NK cell receptors and their cognate ligandsCD226CD244CD337CD336CD335CD314CD159aCD158b
Genes (6): NCR2, KLRK1, NCR3, CD244, NCR1, CD226
